Paper: PMC5453532
Source: Rummagene, which extracts columns of genes from supplementary tables. Genes are given as human symbols even where the study used another organism, and not in the table's order.

Column: pone.0178485.s001.xlsx-ST_1-Unnamed_1
Caption: representing 432 genes were differentially expressed between the OIR and OIS group (FDR ≤5%) (**S1 Table**)  Genes differentially expressed in subcutaneous adipose tissue between OIR and OIS women with FDR <5%.(XLSX)  Click here for additional data file
Genes (424): AAMP, ABCD1, ABHD14A, ABHD5, ACACB, ACAP2, ACVR1C, ACY1, ADAM9, ADRM1, AGO3, AGO4, AGPAT2, AGPS, AKT2, ALDH7A1, ALYREF, ANKEF1, ANKRD36, ANKRD36B, ANKRD44, ANKRD46, ANXA4, AP1S2, AP3B1, APPL2, APRT, ARAF, ATN1, ATP5F1D, ATP5MC1, ATP5PF, AVPI1, AXIN2, BAG4, BCAS2, BCL6, BECN1, BLTP1, BSCL2, BTF3L4, BUB3, C11orf71, C19orf53, C1D, CAB39, CAB39L, CASP8, CBX5, CCDC69, CCNH, CDKN2C, CENPT, CERS5, CFH, CFHR1, CFHR2, CIAO2A, CIAO2B, CLTB, CMBL, CMC2, CMSS1, CMTM6, CNOT12, COA7, COL6A6, COMMD1, COPS3, COQ9, COX4I1, COX5B, COX8A, CSNK2A2, CSTF2T, CTNNAL1, CTSH, CUTA, CUX1, CYB5A, CYC1, DCAF1, DCBLD2, DCP1A, DCUN1D3, DDT, DDX24, DDX56, DFFA, DHPS, DLEC1, DMAC2, DNAJA3, DNAJB9, DNAJC25, DNAJC8, DNPH1, DPP7, DRG2, DYNLL2, DYRK2, EDF1, EFEMP2, EID3, EIF3G, EIF3K, EIF4G1, ELOC, ERAL1, ERG28, ERI3, ERO1A, ETFRF1, EXOC5, EXOC7, EXOSC4, FABP4, FAH, FAM234A, FAR1, FARSA, FBN1, FGFRL1, FIGN, FKBP1A, FN1, FUNDC2, FYN, G0S2, G6PC3, GALC, GBA2, GCDH, GLG1, GLIS2, GNAI2, GNG11, GOLGA7, GOT1, GPATCH11, GPT, GRAMD4, GTF3C1, GYS1, H2AC20, H2AC21, HACD2, HADH, HAGH, HCAR2, HCFC1, HIGD2A, HMBS, HMCN1, HSD17B10, HSD17B11, HSPA9, HYCC1, IDH3G, IFNAR2, IFRD2, IGF1, IL13RA1, INPP5A, IQGAP1, IREB2, ISOC2, ITPKC, ITSN1, KAT2A, KIAA1191, KLF15, KRT10, KTI12, LARP4, LDHA, LDHD, LIN7C, LMF1, LSM12, LSM3, LSM5, LZTFL1, MAN2A1, MANBAL, MDH2, MED11, MED31, METTL9, MLF2, MLLT1, MNAT1, MOB1A, MPI, MRPL2, MRPL34, MRPL4, MRPL41, MRPL46, MRPL50, MRPL53, MRPS11, MRPS15, MRPS18A, MRPS18B, MRPS2, MYCBP, MYG1, MYL12B, NAAA, NAXE, NDUFA2, NDUFA3, NDUFA6, NDUFAF3, NDUFB8, NDUFC2, NDUFS2, NDUFS4, NDUFV1, NDUFV3, NECAB3, NFIC, NFS1, NLRX1, NOAZFP, NOL8, NOX4, NSDHL, NSMCE1, NT5DC1, NUDT21, NUP93, OSBPL8, OXNAD1, PARL, PCYT2, PDE12, PDHA1, PDHX, PDIA6, PEBP1, PER1, PFDN6, PFN2, PHB1, PHB2, PHTF2, PIN1, PLEKHJ1, PLRG1, POLDIP2, POLR2C, POLR2F, POLR2K, POTEE, POTEF, PPIF, PPME1, PRDX5, PRELID1, PRMT5, PRPS1, PRR12, PSMA2, PSMA6, PSMB5, PTBP1, PTP4A1, PTPRF, PTTG1IP, PXMP2, R3HDM1, RABL2A, RABL2B, RAN, RANBP9, RASA1, RBM48, RBPJ, REEP6, RIDA, RNF130, RNF34, RNF41, RNF5, RNFT1, RNLS, RPL36, RPL5, RPLP2, RPRD1B, RPRD2, RPS27L, RPS29, RPTOR, RPUSD3, RRP1B, RSL1D1, RWDD1, S100A10, S100A13, SAP30L, SCPEP1, SCUBE1, SCYL1, SDHC, SEL1L, SEL1L3, SELENOT, SETDB2, SF3B5, SIGMAR1, SLC12A6, SLC15A4, SLC16A2, SLC1A3, SLC25A10, SLC25A11, SLC25A28, SLC25A6, SLC2A4, SLC35A4, SLC41A1, SLC4A7, SLC5A6, SLC7A10, SMG1, SMIM12, SNAPC5, SNRNP25, SNRNP27, SNRPB2, SNRPD3, SNX6, SPAST, SPON1, SPOUT1, SPRY2, SPRYD4, SRF, SRI, SSNA1, STK40, STN1, STUB1, STX11, SUCLG1, SYT11, SYVN1, TAF10, TAF12, TANK, TBC1D13, TBC1D24, TBC1D4, TDP2, TERF1, TERF2IP, TEX261, TF, TFE3, THAP7, THRA, THTPA, TIMM23, TIMM44, TIMM50, TLR4, TMA7, TMED10, TMEM115, TMEM120A, TMEM205, TMEM223, TMEM243, TMEM259, TMEM69, TMSB10, TMX2, TNPO2, TOM1, TOP1, TPRA1, TRAPPC3, TRIP6, TRUB2, TST, TUFM, TUSC2, TXLNG, TXNDC15, UBAP2L, UBE2E1, UBE2E2, UBE2I, UBE2Q2, UBL5, UBL7, UBTD1, UCK1, UCKL1, UFC1, UFD1, UQCC2, USE1, UTP4, VAMP2, VCAN, VDAC2, VEGFA, VNN1, VOPP1, VPS13C, VPS8, WDR74, YAE1, ZCCHC9, ZDHHC4, ZNF391, ZNF609, ZNF675, ZNRD2, ZNRF3

Column: pone.0178485.s005.xlsx-ST_5-Unnamed_1
Caption: 165 genes were differentially expressed between SLC25A10 knockdown and control cells with FDR ≤10% (**S5 Table**)  Genes differentially expressed between SLC25A10 and nontargeting siRNA (NEGC) treated cells with FDR <10%.(XLSX)  Click here for additional data file
Genes (146): ACER2, ACKR1, ACVR1C, ADGRG4, ADRB1, AGPAT5, ALDOC, AMDHD1, APBB1IP, ARHGAP17, ASAP2, ASPN, BRIP1, C5, CAPN6, CD180, CD2AP, CDH23, CDHR1, CHD3, CLCA2, CNKSR2, COL11A1, COL12A1, COL4A1, CPA4, CRISPLD1, DAPK3, DCDC1, DMPK, DPT, DPY30, ELK3, EPB41L2, ETS1, FAM171A1, FAR2, FAT1, FAT4, FBLN2, FGF2, GAREM1, GDF11, GLP2R, GNA11, GOLIM4, GPC4, GPR37, GSN, HIC2, HP, HSPG2, ITGA5, JAG2, KCNA2, KCNA3, KCNK15, KIF26B, LBP, LDLR, LUM, MAK16, MAPK6, MAU2, MCL1, MEX3D, MFAP4, MGP, MTMR1, MYO1F, NCF2, NDFIP1, NEGR1, NEIL3, NIPSNAP3B, NMUR1, NPL, NPY1R, NUP58, OLFML3, PACS1, PDK4, PKM, PLA2G15, PLCXD1, PLEKHH2, PMEPA1, PPP2CA, PPP6C, PRC1, PRKAR2A, PRRC2C, PTP4A3, PUS7, RAB11B, RAB20, RASA3, RASA4, RBFA, RFX8, RGP1, RIN2, RIPK3, RNF40, ROCK2, RP9, RTN4RL1, RYBP, SACS, SCIN, SDCBP2, SEMA3C, SEMA3E, SERPINE2, SGCA, SGPL1, SKP2, SLC16A2, SLC25A22, SLC38A7, SLC41A1, SLC7A2, SLCO2B1, SMCHD1, SNRPN, SOX12, STX12, SULF1, SV2A, SVEP1, TGM2, TMEM150C, TMEM158, TMTC2, TNXB, TSC22D2, TSPAN13, TTYH3, UBASH3B, USP51, USP53, WDR62, XG, XPO6, XPR1, ZNF681

Column: pone.0178485.s005.xlsx-ST_5-Unnamed_9
Genes (141): ACER2, ACKR1, ACVR1C, ADGRG4, ADRB1, AGPAT5, ALDOC, AMDHD1, APBB1IP, ARHGAP17, ASAP2, ASPN, BRIP1, C5, CAPN6, CD180, CD2AP, CDH23, CDHR1, CHD3, CLCA2, CNKSR2, COL11A1, COL12A1, COL4A1, CPA4, CRISPLD1, DAPK3, DCDC1, DMPK, DPT, DPY30, ELK3, EPB41L2, ETS1, FAM171A1, FAR2, FAT1, FAT4, FBLN2, FGF2, GAREM1, GDF11, GLP2R, GNA11, GOLIM4, GPC4, GPR37, GSN, HIC2, HP, HSPG2, ITGA5, JAG2, KCNA2, KCNA3, KCNK15, KIF26B, LBP, LDLR, LUM, MAK16, MAPK6, MCL1, MEX3D, MFAP4, MGP, MTMR1, MYO1F, NCF2, NDFIP1, NEGR1, NEIL3, NIPSNAP3B, NMUR1, NPL, NPY1R, NUP58, OLFML3, PACS1, PDK4, PLA2G15, PLCXD1, PLEKHH2, PMEPA1, PPP2CA, PPP6C, PRC1, PRKAR2A, PTP4A3, PUS7, RAB11B, RAB20, RASA3, RASA4, RFX8, RGP1, RIN2, RIPK3, RNF40, ROCK2, RP9, RTN4RL1, RYBP, SACS, SCIN, SDCBP2, SEMA3C, SEMA3E, SERPINE2, SGCA, SGPL1, SKP2, SLC16A2, SLC25A22, SLC38A7, SLC41A1, SLC7A2, SLCO2B1, SMCHD1, SNRPN, SOX12, STX12, SULF1, SV2A, SVEP1, TGM2, TMEM158, TMTC2, TNXB, TSC22D2, TSPAN13, TTYH3, UBASH3B, USP51, USP53, WDR62, XG, XPO6, XPR1, ZNF681

Column: pone.0178485.s006.xlsx-ST_6-Unnamed_0
Caption: consistent with regulation by SLC25A10 and influence on insulin sensitivity in the clinical cohort (**S6 Table**)  Correlation with insulin stimulated lipogenes of genes differentially expressed between SLC25A10 and nontargeting siRNA treated cells.(XLSX)  Click here for additional data file
Genes (16): ACVR1C, ASPN, FAT4, GNA11, GPR37, LUM, MGP, NCF2, NPL, PPP6C, PRKAR2A, RNF40, SEMA3E, SKP2, SLC41A1, SLC7A2

Column: pone.0178485.s004.xlsx-ST_4-Unnamed_0
Caption: consistent with regulation by KLF15 and influence on insulin sensitivity in the clinical cohort (**S4 Table**)  Correlation with insulin stimulated lipogenes of genes differentially expressed between KLF15 and nontargeting siRNA treated cells.(XLSX)  Click here for additional data file
Genes (67): ACSS2, ADRA2A, ALDH6A1, AQP7, AZGP1, BCKDHB, CCDC39, CCNH, CEBPA, CHTF8, CKB, COQ7, CTSS, DCP2, DCXR, DESI1, DHTKD1, EHBP1, EI24, ETFB, FGL2, G6PC3, GBA2, GCDH, GMIP, GPD1, GPNMB, GSTK1, GYS1, HLA-DMB, HLA-DRA, HORMAD1, HSD17B10, KLF15, KLHL25, LARP1, LDHD, LGMN, LPL, MAVS, MCCC1, MRPL50, NCF2, NDUFB10, PCYT2, PFKFB1, PIGS, PIK3C2B, PPARG, PPFIBP2, PTPRJ, PXMP2, RIDA, RRP1B, SEL1L3, SELENOP, SGK2, SLC25A23, SLC35A4, TBC1D24, TMEM135, TOB2, TP53INP1, TTC38, TYROBP, ZDHHC8, ZNF836

Column: pone.0178485.s003.xlsx-ST_3-Unnamed_1
Caption: 366 genes were differentially expressed between KLF15 knockdown and control cells with FDR 10% (**S3 Table**)  Genes differentially expressed between KLF15 and nontargeting (NEGC) siRNA treated cells with FDR <10%.(XLSX)  Click here for additional data file
Genes (356): ABCA5, ABHD15, ACAT2, ACKR1, ACP2, ACSF2, ACSM3, ACSS2, ADAMTS15, ADGRG4, ADHFE1, ADRA2A, ALDH3B2, ALDH6A1, ANGEL1, ANKRD13B, ANPEP, APBB1IP, APEX2, APOBEC3C, AQP7, ARHGAP18, ARHGEF40, ARK2C, ARL17A, ARL6IP1, ARPC3, ARRDC3, ASPM, ATOSB, AZGP1, BAP1, BCAT2, BCKDHB, BCL2, BCL2A1, BMAL2, BRD2, C1QTNF1, C3AR1, CAMKK2, CANX, CARS1, CAV1, CCBE1, CCDC39, CCND1, CCND2, CCNH, CDC42EP1, CEBPA, CENPI, CES1, CHI3L2, CHTF8, CKB, CLCN4, CLCN6, CLDN11, CLIC2, CLSTN3, CNKSR2, CNTFR, COLGALT1, COMMD4, COQ7, CPA4, CRELD1, CRISPLD1, CSF1, CSF2RA, CTSS, CXCL9, CYBRD1, CYTH1, DAZL, DCP2, DCXR, DDX10, DESI1, DHTKD1, DKK1, DOCK4, DOCK8, ECSCR, EFNB1, EHBP1, EHHADH, EI24, EIF4EBP2, ENTREP3, EPHB2, EPHB4, ETFB, FAR2, FBLN2, FBLN5, FBXO32, FCER1G, FGL2, FKBP9, FOSL1, FPR3, FSTL3, FUT8, FZD4, G6PC3, GANAB, GBA2, GBE1, GBP2, GBP5, GCDH, GDF11, GFPT1, GIT1, GLUL, GMIP, GPD1, GPNMB, GRAMD4, GSTK1, GUCY1A1, GYS1, HAS2, HEG1, HK2, HLA-DMB, HLA-DPB1, HLA-DRA, HLA-DRB1, HMGN5, HMOX1, HORMAD1, HSD17B10, HSPB6, HTRA1, IGFBP4, IGSF6, INHBB, INPP5A, IPPK, IRS2, ITGA5, KATNAL1, KATNB1, KCNIP2, KCNK3, KCNQ3, KIT, KLF11, KLF15, KLHL25, LAMB1, LARP1, LCLAT1, LDHB, LDHD, LGMN, LIMS3, LITAF, LMLN, LPL, LTBP3, MAK16, MAMLD1, MAN1C1, MAOA, MAP2K3, MAPK6, MARVELD1, MAVS, MCCC1, METAP1, MFAP4, MICA, MICALL1, MLYCD, MMP19, MMP8, MMUT, MORF4L2, MRPL50, MSN, MSRB1, MTCL2, MTHFD1, MUL1, NAV1, NCBP1, NCEH1, NCF2, NCK2, NCS1, NDOR1, NDUFB10, NF2, NKX3-2, NOTCH2, NOX5, NRN1, OAF, OCRL, OGFRL1, P2RX7, PAIP2B, PARM1, PCBD2, PCYT2, PDGFC, PDGFD, PFKFB1, PGGHG, PHKA1, PIGM, PIGS, PIK3C2B, PIM1, PKD2, PLA2G2A, PLAAT3, PLD2, PLD3, PLIN5, PLK2, PLXDC1, PLXND1, POFUT4, PPARG, PPFIBP2, PPM1K, PPP1R15B, PRB2, PRKAG1, PTGDS, PTH1R, PTPN21, PTPRJ, PXMP2, RAB23, RALGDS, RARA, RASAL3, RBM24, REXO1, RIDA, RNF13, RNF157, ROR1, RRP1B, S100B, SAT1, SCAMP3, SCCPDH, SCIN, SCN1B, SEL1L3, SELENOP, SEMA3B, SEMA3C, SEMA3G, SENP7, SFRP4, SFXN2, SGK2, SH3YL1, SKI, SLC15A4, SLC17A5, SLC19A3, SLC1A5, SLC25A22, SLC25A23, SLC25A24, SLC25A36, SLC25A45, SLC27A1, SLC2A5, SLC35A4, SLC35C1, SLC35D2, SLC38A12, SLC67A1, SLC7A11, SLCO1C1, SMARCD1, SNN, SNRPN, SNTB2, SNX29, SORBS1, SPTLC2, SPTSSA, SREBF2, SRM, SSRP1, ST6GALNAC4, STON1-GTF2A1L, STRADA, SWAP70, SYBU, TANC2, TAS2R10, TBC1D24, TBX15, TBX2, TENT2, TGFBR1, TIMP4, TK2, TMCO1, TMEM127, TMEM128, TMEM135, TMEM144, TMEM147, TMEM150C, TMEM182, TMEM53, TMEM97, TMEM98, TNC, TNFRSF11B, TOB2, TOMM34, TOMM40, TP53INP1, TPP1, TRAF4, TRAM2, TSKU, TSPAN14, TSPAN4, TSPYL4, TTC38, TXNDC12, TYROBP, UBE2QL1, UBE2V1, ULK2, VLDLR, WDR37, WDR62, XPOT, YBEY, ZBED3, ZC3H12C, ZDHHC18, ZDHHC8, ZKSCAN3, ZNF267, ZNF652, ZNF706, ZNF710, ZNF768, ZNF836

Column: pone.0178485.s003.xlsx-ST_3-Unnamed_9
Genes (350): ABCA5, ABHD15, ACAT2, ACKR1, ACP2, ACSF2, ACSM3, ACSS2, ADAMTS15, ADGRG4, ADHFE1, ADRA2A, ALDH3B2, ALDH6A1, ANGEL1, ANKRD13B, ANPEP, APBB1IP, APEX2, APOBEC3C, AQP7, ARHGAP18, ARK2C, ARL17A, ARL6IP1, ARPC3, ARRDC3, ASPM, ATOSB, AZGP1, BAP1, BCAT2, BCKDHB, BCL2, BCL2A1, BMAL2, BRD2, C1QTNF1, C3AR1, CAMKK2, CANX, CARS1, CAV1, CCBE1, CCDC39, CCND1, CCND2, CCNH, CDC42EP1, CEBPA, CENPI, CES1, CHI3L2, CHTF8, CIRSR, CKB, CLCN4, CLCN6, CLDN11, CLIC2, CLSTN3, CNKSR2, CNTFR, COLGALT1, COMMD4, COQ7, CPA4, CRELD1, CRISPLD1, CSF1, CSF2RA, CTSS, CXCL9, CYBRD1, CYTH1, DAZL, DCP2, DCXR, DDX10, DESI1, DHTKD1, DKK1, DOCK4, DOCK8, EFNB1, EHBP1, EHHADH, EI24, EIF4EBP2, ENTREP3, EPHB2, EPHB4, ETFB, FAR2, FBLN2, FBLN5, FBXO32, FCER1G, FGL2, FKBP9, FOSL1, FPR3, FSTL3, FUT8, FZD4, G6PC3, GANAB, GBA2, GBE1, GBP2, GBP5, GCDH, GDF11, GFPT1, GIT1, GLUL, GMIP, GPD1, GPNMB, GRAMD4, GSTK1, GUCY1A1, GYS1, HAS2, HEG1, HK2, HLA-DMB, HLA-DPB1, HLA-DRA, HMGN5, HMOX1, HORMAD1, HSD17B10, HSPB6, HTRA1, IFT20, IGFBP4, IGSF6, INHBB, INPP5A, IPPK, IRS2, ITGA5, KATNAL1, KATNB1, KCNIP2, KCNK3, KCNQ3, KIT, KLF11, KLF15, KLHL25, LAMB1, LARP1, LCLAT1, LDHB, LDHD, LGMN, LIMS3, LITAF, LMLN, LPL, LTBP3, MAK16, MAMLD1, MAN1C1, MAOA, MAP2K3, MAPK6, MARVELD1, MAVS, MCCC1, METAP1, MFAP4, MICA, MICALL1, MLYCD, MMP19, MMP8, MMUT, MORF4L2, MRPL50, MSN, MSRB1, MTCL2, MTHFD1, MUL1, NAV1, NCBP1, NCEH1, NCF2, NCK2, NCS1, NDOR1, NDUFB10, NF2, NKX3-2, NOTCH2, NRN1, OAF, OCRL, OGFRL1, P2RX7, PAIP2B, PARM1, PCBD2, PCYT2, PDGFC, PDGFD, PFKFB1, PGGHG, PHKA1, PIGM, PIGS, PIK3C2B, PIM1, PKD2, PLA2G2A, PLAAT3, PLD2, PLD3, PLK2, PLXDC1, PLXND1, POFUT4, PPARG, PPFIBP2, PPM1K, PPP1R15B, PRB2, PRKAG1, PTGDS, PTH1R, PTPN21, PTPRJ, PXMP2, RAB23, RALGDS, RARA, RASAL3, RBM24, REXO1, RIDA, RNF13, RNF157, ROR1, RRP1B, S100B, SAT1, SCAMP3, SCCPDH, SCIN, SCN1B, SEL1L3, SELENOP, SEMA3B, SEMA3C, SEMA3G, SENP7, SFRP4, SFXN2, SGK2, SH3YL1, SKI, SLC15A4, SLC17A5, SLC19A3, SLC1A5, SLC25A22, SLC25A23, SLC25A24, SLC25A36, SLC25A45, SLC27A1, SLC2A5, SLC35A4, SLC35C1, SLC35D2, SLC38A12, SLC67A1, SLC7A11, SLCO1C1, SMARCD1, SNN, SNRPN, SNTB2, SNX29, SORBS1, SPTLC2, SPTSSA, SREBF2, SRM, SSRP1, ST6GALNAC4, STON1-GTF2A1L, STRADA, SWAP70, SYBU, TANC2, TAS2R10, TBC1D24, TBX15, TBX2, TENT2, TGFBR1, TIMP4, TK2, TMCO1, TMEM127, TMEM128, TMEM135, TMEM144, TMEM147, TMEM182, TMEM53, TMEM97, TMEM98, TNC, TNFRSF11B, TOB2, TOMM34, TOMM40, TP53INP1, TPP1, TRAF4, TRAM2, TSKU, TSPAN14, TSPAN4, TSPYL4, TTC38, TXNDC12, TYROBP, ULK2, VLDLR, WDR37, WDR62, XPOT, YBEY, ZBED3, ZC3H12C, ZDHHC18, ZDHHC8, ZKSCAN3, ZNF267, ZNF652, ZNF706, ZNF710, ZNF768, ZNF836
